Paper: PMC3956890
Source: Rummagene, which extracts columns of genes from supplementary tables. Genes are given as human symbols even where the study used another organism, and not in the table's order.

Column: pone.0092023.s005.xlsx-Sheet1-Gene_Symbol
Caption: the 6,364 genes in the main network, as the hub genes for further consideration (**Table S3**)  The selected hubs in the network. The genes with the highest out-degrees are selected as hubs (20% of all the genes).(XLSX)  Click here for additional data file
Genes (1268): GNAI2, PBX1, NOD2, SMN1, MYO6, DNMT1, AKT2, RAB11A, WNK1, XRCC6, YWHAZ, HNRNPM, RAD17, PPP1CC, IPO4, H4C5, FBXW7, H3C8, IRAK1, CCT8, ANAPC5, EIF3B, HDAC7, EGR2, ATR, PKN2, ZWINT, CNOT7, AXL, AURKA, FOXO3, CALM1, RUVBL1, H4C6, ATG16L1, RHOA, DCUN1D1, CDK4, NFKB1, ACTA2, TFAP4, SMURF1, TRAF1, CIRBP, ELANE, CDC20, RUNX1, PPP1R15A, ANXA7, CALM3, CARM1, RBM10, CCT5, RAD21, WWP2, NUP155, MRGBP, TYK2, RIPK2, MYOC, TOP2A, PHYHIP, PPP1R8, TOM1L1, FEZ1, DHX9, CAD, RGS3, SIRT7, WBP4, ITGA4, DDX1, NOP56, TULP3, IKBKB, LYN, LRIF1, PPP2CA, PTPN4, RUNX2, KPNA4, MYL6, PACSIN3, CDC6, TCP1, DNAJA2, GYS1, MYH9, CDT1, RAD23B, EIF3A, ATG5, STAT5B, BTK, KIT, MYD88, PSMD10, H3C12, RPS6KA3, APC, JUN, PCNA, CCT3, NR4A2, MED23, SNCA, CLU, SMAD9, RING1, TNFRSF1B, YWHAQ, GNAO1, PTMA, SREBF2, RPL13, UBE3A, MED9, EIF2AK2, COIL, ILF3, NCOA2, DYRK2, ATP5F1B, RPL23A, CTBP1, PCMT1, SNRPD2, MAPK8, HSP90AB1, CHUK, RAF1, SRRM1, ATF2, USP8, WDR48, PPP1R10, GAPDH, CREB1, MAPK1, ERG28, UPF2, NFKBIB, ZYX, NCOA3, DPYSL2, HSPA9, VDAC1, SSX2IP, SDC2, SUB1, MATR3, UNC93B1, ACVR2A, PAK2, TUBG1, TRIM37, H4C4, TRIM32, CDK2, APP, CFTR, RPS3, KRT15, OPA1, TRRAP, HNRNPK, TERF1, LAT, FAS, LARP1, COPS2, EEF1G, GATA4, PPP3R1, SSRP1, HLA-C, SMC4, U2SURP, NR0B2, YBX1, NCOR2, TBP, C1QBP, WWP1, KRT1, UBE2D3, POU5F1, UBE2H, PHGDH, BYSL, TGFBR1, RBBP5, SMAD5, SNTB2, SMARCB1, TRAF6, CUL2, CYC1, RANBP2, SNRPD3, TNFAIP3, PPP4C, SMAD1, LUC7L2, GABARAPL2, SIRT1, NR3C1, BCAR3, FASLG, FXR2, RPS5, PRPF4, CALR, SLC1A5, H3C11, TCF4, OBI1, PER1, GNA13, COPS5, TNFRSF14, EZH2, ERBIN, MACROH2A1, FBXW11, HDAC6, SNRNP70, RAP2A, PPP3CA, CRMP1, DDAH1, HTT, COPS4, GEMIN4, H3C1, CDC25B, CNOT2, RPS16, RUVBL2, CCN2, LEPR, MARK2, PRKCD, SFN, BCL3, AP2B1, SOD1, ASH2L, ATP2A2, CACNA1A, ERBB2, PEBP1, DBN1, RPS2, RAE1, TERT, MPHOSPH8, RBL2, SRC, CBX8, NUP107, TF, SP1, PHB2, BRF2, CDC25A, TRAF2, ARF6, RPS18, ZFYVE9, RPS27A, CALM2, RB1, POT1, SLC25A6, ARAF, PSMB8, RELB, EPRS1, HNRNPAB, HNRNPA2B1, USP20, DLG1, TMED2, SOCS3, DDX39A, BRCA2, SND1, CASK, INS, DDA1, AGO4, ATXN2, TOP1, HNRNPF, PIK3R2, MEPCE, LAMC1, SH3BP4, TAGLN2, FBL, FBLN1, BMPR2, COPS3, PPP6C, GNA12, PRKCZ, TRAF5, HNRNPH1, UBE2C, NEDD4L, CENPA, TOLLIP, XPO1, TRIP6, PSMA2, KNL1, TANK, GTF2H1, EIF2S3, MAPK14, E2F1, CASP6, NEDD9, GOLGB1, PPP1CB, XRCC5, PTPRK, PDCD6IP, HSPD1, RANBP9, TUBA1B, CUL3, RRAGD, TRIP13, TEK, TPR, BCR, SFPQ, CD81, PTPA, CHAF1A, RPL22, TSC22D4, EIF4G1, RELA, NFE2L2, HNRNPU, CD82, RPS27, IRF7, PIAS4, APEX1, HSPB1, MED12, KRT8, PTBP1, CREBBP, XPOT, G3BP1, GSK3B, BRD1, CDC34, GORASP2, POM121, ZC3H13, NUDT21, POLR2G, STAT5A, CDKN1A, RPS4X, BUB3, PSMA1, PRKCB, SMN2, NUP93, RPL7, CRKL, BNIP3L, RBBP4, PIK3R3, CCNE1, CCT7, CDC27, ULK2, EPB41, HCK, YWHAE, PRMT1, FTSJ1, PARD3, AHR, GSTK1, H3-4, CSNK2A1, ZBTB25, TGFBR2, CFLAR, MAP3K5, MNAT1, SPI1, TBK1, SMC3, RAD23A, RPL23, NFASC, MCM6, USP7, PLSCR1, POLR2A, VHL, APPL1, CSDE1, HNRNPA0, VAV2, EHMT2, BRD4, CYLD, ESR1, RAD50, KIFAP3, CUL1, RARB, RNF111, UCHL1, RNF4, GANAB, USF2, AURKB, TTN, PGK1, BIRC2, TFRC, PSMC5, HDAC3, GRK5, NCAPG, GADD45B, H1-1, SF1, THRA, RPS9, USP39, H4C1, TFPT, POLR2J, GATA6, TINF2, MAP2K1, NCOA1, H3C7, MYB, MED25, KPNB1, CBX4, TRIM27, C3, RBPJ, STIP1, ROCK2, ANXA2, RNF2, MED31, MAPKAPK3, SKP1, STK4, RB1CC1, RPA1, DCAF1, VIM, AP3D1, PRKAR2A, MAP3K3, POU2F1, DDB1, NUCLEOLIN, HELLS, RFC4, H4C15, ATP5PB, SMAD2, PSMD2, CEP76, COPA, EIF6, PPP2R1A, HNRNPL, SDCBP, POLD1, NCK2, CLTC, SMARCA4, RXRA, CASP3, MAPK8IP3, DDX17, H3C6, ARRB2, NCOA6, RPS6KB1, CDC42, VCAM1, CREM, SMAD4, PPARD, MARK3, PPP2R2B, MAP3K1, EWSR1, PFDN1, KHDRBS1, TUBA3D, UBE2N, PSMB1, CAPN1, GPRASP1, ITGB1, RPS25, RIF1, BAG6, UTP14A, PGR, PXN, CSNK1E, MAPK13, PIAS1, PLCG2, ALK, KRT14, UBE2L3, TUBA1C, MTOR, PTPN11, STUB1, ZBTB16, GABARAPL1, DDX5, BIRC3, BID, NUMA1, EEF1B2, PCBP1, MBD2, AGO1, FLT3, TMED10, NSF, AATF, ARIH2, CSNK2B, NPM1, IK, TSC1, MGMT, HSPA5, H4C13, KAT2A, ERBB4, CRK, PSMD4, FADD, KAT2B, GNAI1, IFT57, PSMD7, SHBG, PARK7, MCC, CCNB1, PSMC3, NCK1, PTPN1, CBX1, NFRKB, SAFB, MSH6, PTPRC, IFIT2, TRIP4, SERBP1, ITSN2, ATG101, H3-3B, CDC23, CDK9, FTH1, STAT1, THAP1, ISG15, HSP90AA1, SH3GLB1, CD9, DAPK3, AUP1, TUBB, MORF4L2, CDK5, MXD1, HNRNPA1, PRKACA, MYH10, DVL2, SMYD2, GNAQ, HDAC1, NOTCH1, BCL10, HSPA1A, TAF4, CTNND1, CAMK2A, EPHB2, RMI1, NOLC1, USP15, FLNB, KHDRBS2, TGM2, PTK2, RALB, CLN3, TNNT1, EED, INTS13, CBLC, STK11, ARHGEF7, FGA, SMC1A, UGP2, DYSF, NEK2, PTBP2, PRKAB1, SF3A2, EZR, RBL1, PRKDC, BMPR1B, MORF4L1, PTTG1, USP14, RNF11, EEF1D, PRKAA2, ELOB, CEBPA, INTS3, MYOD1, ERBB3, PIK3R1, PTP4A3, SF3B3, PSMD1, RUNX1T1, ELP1, PARP2, DDX56, STRN3, SLC25A3, HDAC5, ACTN1, RPL4, STAT3, TAF9, MBIP, NFYB, SAE1, CD247, TK1, PPM1G, PPARA, TRIM8, ECPAS, UBE2V1, ARHGEF6, MEN1, TRIM33, RPLP1, INPPL1, PAFAH1B3, UBE2L6, SYT1, SPTAN1, MAGEA11, GRWD1, SETDB1, RRM2, PDGFRB, PELP1, KAT5, SGK1, CHAF1B, PRKN, ABI1, MLH1, PPP1CA, CSNK2A2, TGFB1, MAPK11, BARD1, CDKN1B, SOD2, ARRB1, DLG3, ZNF148, PPP2R1B, CHEK2, ELAVL1, KPNA3, NR1H2, MCM2, ITSN1, TIAM1, RPS3A, CREB3, MAP1LC3B, HNRNPD, ATG12, H4C8, KRT9, KMT5A, H3C2, IL2RB, SMAD3, MRM3, RBX1, SMARCA2, TUBB2B, PHC2, NEDD8, RAB5A, RPN1, COL2A1, HNRNPH2, MCM7, SMARCC2, CD44, CADPS2, UBQLN4, SQSTM1, IRS2, ACTR2, CD36, H3C4, PDLIM7, GRIN1, GABARAP, CSE1L, TCF3, MAP3K7, CTSB, FANCI, PEX5, DOK1, TUBA1A, PLK1, DMWD, DVL1, CCNA2, CCND2, NUP98, HGS, PDHB, TRIM5, DISC1, CASP8, RRAS, TNIK, CUL4A, PCLAF, RAP1A, PMS1, SOCS1, RERE, SCRIB, CDK8, DPP4, PSMC6, ATXN7, VCP, JAK1, NONO, CCNA1, HAP1, PICK1, BRCA1, NR5A2, S100A4, LRP1, GADD45G, SMURF2, TRAF3, LMO4, PRPF31, VTN, USP33, YLPM1, WASF1, ACTN4, FOXM1, RSL1D1, FGF2, RPL12, XIAP, EGFR, NAPA, ATP6V1A, PSMD13, STX1A, ATXN3, UBXN7, IRF1, THRAP3, RPL31, FGFR1, TPM1, LMAN1, TAP2, SRRM2, TSG101, GAB2, CDC16, EP300, ACVR1, CPAP, GGA3, DDX3X, MSN, YWHAB, RPL11, ELOC, HLA-B, NFKBIA, SOCS6, CDK12, CBL, PRNP, KRT18, H4C9, ANXA1, DST, MED4, GRAP, CRYAB, IKBKG, EPPK1, DDB2, SRF, VAV1, H3-3A, PSMA6, RBBP7, GTF3C1, MED18, CHD1L, RGS2, PARP1, JAK2, CDK19, PAPOLA, CCAR2, RPS6, CSF2RB, DOK2, CBX3, NXF1, GNB2, FYN, SKI, THRB, PFKP, VRK1, IKBKE, TRIP10, SNTA1, NRIP1, TNF, CBX6, ACTN2, H2BC21, MED24, CANX, HIF1A, DDIT3, HMGB1, PIK3CG, AMPH, UVRAG, PSEN1, SKIL, TRIM28, SUMO4, TSC2, RAN, ACTG1, JUND, FUS, ASF1B, H3C3, ILK, SNW1, H4C14, UBE2D2, CSNK1A1, CBX5, H4C3, KRT17, MME, STX8, ESR2, DLG4, PRPF6, RALA, WAS, CCDC85B, FAF2, ATM, RPN2, KDM1A, PSMD8, RARA, ALDH2, INSR, SH3GL2, TADA2A, MCM3, IQGAP1, PDE4DIP, PLAUR, PPP2CB, CCNT1, EEF1A2, CDC37, EIF3I, ACD, TRAF4, RXRB, PDPK1, PHB1, EEF1A1, SAT1, PLCD1, SIAH2, RFX1, TEC, DSP, MDFI, DZIP3, MRPL58, WASL, HSPA1B, SUV39H1, TMPO, PAX6, ZBTB7A, RACK1, PSMA4, PLCG1, PPARG, CTDP1, PRKCA, NGFR, NFKB2, ENO1, APBB1, EIF4A1, U2AF2, SLC3A2, GFI1B, STK24, FZR1, OSGEP, H2AX, E2F3, FLNA, BCL6, AGO2, AP2M1, SRSF2, DYRK1A, SRSF1, H1-3, TRA2A, TERF2IP, CAV1, NR4A1, FBN1, TP63, TRMT2A, SMARCA5, MAGED1, RASA1, NUP62, PSMA7, CBLB, MCM5, CTNNB1, GPS2, PRKCI, PABPC1, ARHGDIA, CASP10, PSMA3, P4HB, HNRNPH3, PRPF40A, RNPS1, PRKAB2, VCL, NR2C2, SPTBN1, MKI67, RBM39, PML, GTF2I, PHLDA3, NCAPD2, DAZAP2, EPS15, FGFR3, UBB, RIPK1, IQCB1, HDAC9, BCAS2, PIAS2, GIT1, SHC1, IMMT, TUBB3, DNMT3B, RBMX, ITGAM, GTF2B, HNF4A, LCK, ERG, EIF3H, MOB4, H4C11, FLNC, DCTN1, SMC2, UBD, FKBP8, RAB7A, SUMO3, MAP3K4, PLD2, FKBP4, DAXX, H2AZ1, H4C2, ACTA1, MAPK3, YWHAH, DNAJB6, E2F4, FABP5, PAK1, CDC5L, ORC5, PPP2R2D, CTBP2, APLP1, AKTIP, C8orf33, CALCOCO2, SET, CTSL, EMD, FAF1, TUBB4B, BCL2, TUBB2A, H3C10, HNRNPC, ADAM15, FANCA, KPNA2, RCOR1, GATA1, NDEL1, UCHL5, BCL2L1, SERPINA3, PTN, GRN, SMARCD1, BMI1, DNM2, LZTR1, EIF3C, UBTF, TLE1, H4C12, CASP9, RAB3B, FOS, PCYT1A, CBFB, SMARCE1, DLG2, GPS1, CASC3, PTK2B, CEP70, CCR5, UPF1, RPL6, CAPZA1, USP11, CUL4B, CAND1, RPL15, SOS1, UBE2E3, SUN2, PAFAH1B1, MMP2, NBN, UBE2I, MAP1B, CCND1, SRP72, HLA-A, GH1, TOX4, SKIC8, CUL5, ATP1A1, PCK1, JAK3, PTEN, TNFRSF10D, TP73, CDK6, MARK4, MAX, UNC119, ATP1B1, THBS1, TCF7L2, TAF10, NDC80, HDGF, SUMO1, HDAC2, PATJ, DYNC1I1, TIMM50, PSMC4, IRS1, HBA1, HBA2, TIMP2, PIN1, CEBPB, BTRC, CASP7, CCT2, ACTB, ASAP1, RCC1, MAPK6, PSMA5, RAB1A, CSK, AKT1, NELFE, ATN1, PKM, SUMO2, DCN, TP53, TAB2, MAP3K14, CDK5RAP2, TERF2, HRAS, KDM5C, DNM1L, HSPA1L, TAB1, BCLAF1, CD4, TAF6, EIF1B, POLR2B, TP53BP2, RPA2, OPTN, EPS8, GNAS, YAP1, ATXN1, HSPA4, NDRG1, SKP2, CENPF, NEDD4, SYNJ1, SRPK1, PSMC1, ITGB3BP, IRF3, A2M, TNFRSF1A, ATF7IP, SLC25A5, GRB2, MTREX, ST13, SNRPA, TUBA3C, COPS6, BUB1B, CHD3, PRKAR1A, SYK, HSPA8, MYC, RAC1, MYBL2, ORC1, H4C16, DEDD, IFIT3, CDKN2A, E2F2, PA2G4, CCDC90B, BUB1, SIAH1, MBP, TAP1, TYRO3, AFDN, SNRPB, HSP90B1, FN1, MMP9, GADD45A, MET, MDM2, RBCK1, AR, MKRN3, INSIG2, RPLP0, HSF1, TSC22D1, GOLGA2, DYNLL1, FHL2, LAMA1, UBE2D1, PTPN6, ABL1, ITCH, ALB, SMARCC1, PHLPP1, AXIN1, PTPN12, VDR, UBE2D4
